Gene lists read by software from the paper's tables and supplementary files (Rummagene). Names were converted to human gene symbols, whatever the organism studied; row order is not kept.

Genes (15): MT-CO2, MT-CO1, MT-ATP8, MT-ND4, HPRT1, MT-ND1, OAZ1, MT-CYB, MT-ND4L, MT-CO3, MT-ND2, MT-ND6, MT-ND3, MT-ND5, MT-ATP6
Column: 13148_2018_590_MOESM5_ESM.xlsx-Additional_file_5-Adiitional_file_5_Taqman_gene_expression_primers_used_in_the_Fluidigm_qPCR_arrays
Caption: encoded by the mitochondrial genome was determined using the Fluidigm platform, as described in [**5**]  Taqman gene expression primers used in the Fluidigm qPCR arrays. (XLSX 9 kb)

Genes (11): NR4A2, TG, MT-ND5, MT-ATP6, MT-ND6, MT-ND3, MT-ND4, MT-ND4L, MT-CYB, MT-ND1, MT-ND2
Column: 13148_2018_Article_590.nxml--Annotation
Caption: GBM mtDNA methylation appeared to be extensively modulated under the different nuclear genomes (Table **3**)  Changes in mtDNA methylation of the GBM genotype resulting from different nuclear genomesPNon-codingRNR1RNR2ND1ND2CO1ATP8; ATP6ATP6TGND3TRND4LND4ND5ND6CYTB

Paper: PMC6296150
